Paper: PMC3424147
Source: Rummagene, which extracts columns of genes from supplementary tables. Genes are given as human symbols even where the study used another organism, and not in the table's order.

Column: 1750-1326-7-26.pdf-5-Symbol; 1750-1326-7-26.nxml--Symbol
Caption: USA, see details in Additional file 1, Methods. Oligonucleotide primers are depicted in Table **4**  QRT-PCR oligonucleotide primersEGLN1HSPA8PSMC4CLTBALDH1A1SKP1HIP2=UBE2KCSKACTBALAS1GAPDHPPIARPL13A
Genes (12): ACTB, ALAS1, ALDH1A1, CLTB, CSK, EGLN1, GAPDH, HSPA8, PPIA, PSMC4, RPL13A, SKP1

Column: 1750-1326-7-26.nxml--Unnamed_0
Caption: USA, see details in Additional file 1, Methods. Oligonucleotide primers are depicted in Table **4**  QRT-PCR oligonucleotide primersEGLN1HSPA8PSMC4CLTBALDH1A1SKP1HIP2=UBE2KCSKACTBALAS1GAPDHPPIARPL13A
Genes (6): ALDH1A1, CSK, HSPA8, PSMC4, SKP1, UBE2K
